Paper: PMC9589451
Gene lists read by software from the paper's tables and supplementary files (Rummagene). Names were converted to human gene symbols, whatever the organism studied; row order is not kept.

Column: DataSheet_1.docx-0-2_Supplementary_Figures_and_Tables_Supplementary_Table_S1_Antibodies_used_for_flow_cytometry
Caption: were incubated for 10 min with Fc Block™ (BD-Biosciences) and stained with antibodies ( **Supplementary Table S1**)  Click here for additional data file
Genes (35): ADARB1, CD19, CD274, CD4, CDKL2, CELF3, CNTN4, DOK2, FABP2, FCGR1A, FOXO4, GAS2, GPSM2, GPX3, HAVCR2, ID1, KIF21A, LAG3, LAMP1, LCT, MCF2L, MUC6, NCR1, P2RY1, PTPRC, RBP2, RFLNB, RHOU, SGMS2, STXBP6, THSD4, TNF, TNFSF12, TREM2, WIPI1

Column: DataSheet_1.docx-0-2_Supplementary_Figures_and_Tables_Supplementary_Table_S1_Antibodies_used_for_flow_cytometry_1
Caption: were incubated for 10 min with Fc Block™ (BD-Biosciences) and stained with antibodies ( **Supplementary Table S1**)  Click here for additional data file
Genes (32): ADARB1, APC, APOA1, BMX, CITED4, CNTN4, DOK2, FABP2, FAM187B, FOXO4, FOXP2, GAS2, GPSM2, GPX3, H3C6, H4C3, KIF21A, LCT, LRFN5, MAP3K15, MCF2L, MST1R, MYRF, OTOF, P2RY1, RAB44, RFLNB, STXBP6, THSD4, TNFSF12, TREM2, UGT1A5

Column: DataSheet_1.docx-1-Supplementary_Table_S2_cont
Caption: were incubated for 10 min with Fc Block™ (BD-Biosciences) and stained with antibodies ( **Supplementary Table S1**)  Click here for additional data file
Genes (47): ADAM11, ASPRV1, C1QA, C1QC, CACNA1E, CCR7, CCR9, CD200, CD300C, CD38, CD4, CHPF, CLEC4G, CXCR3, ENPP5, FSCN1, GALNT12, GEM, GPM6B, GPR157, GPR4, GPR68, GPRASP3, HOXA7, IL7R, KIT, LAG3, LMNTD2, LRP8, MAGED1, MREG, MS4A1, MYCL, N4BP3, P2RY10, PLA2G4F, PROCR, RAB30, RTL8C, SEPTIN1, SLC4A8, SNN, SNX22, SPIB, TBC1D19, TNS1, VCAM1

Column: DataSheet_1.docx-1-Supplementary_Table_S2_cont_1
Caption: were incubated for 10 min with Fc Block™ (BD-Biosciences) and stained with antibodies ( **Supplementary Table S1**)  Click here for additional data file
Genes (41): ACTN1, ARHGAP32, ARL6, ATP1B1, BCL7A, CD72, CXXC5, FADS1, GABBR1, HRH1, ICOS, IL9R, LTA, MSANTD1, MYB, MYZAP, NFE2L3, PDGFA, PGLYRP2, PHGDH, PPP1R16B, PRNP, PRR5, RAD51B, RASIP1, RCN1, RNF180, SCN2B, SEMA7A, SLC12A3, SLC25A29, SLC7A5, SPSB1, SRL, ST8SIA1, SYNPO2, TENT5C, TNFRSF18, TTC39A, XCR1, ZCCHC18

Column: DataSheet_1.docx-1-Supplementary_Table_S2_cont_2
Caption: were incubated for 10 min with Fc Block™ (BD-Biosciences) and stained with antibodies ( **Supplementary Table S1**)  Click here for additional data file
Genes (34): B3GALNT1, BASP1, BSN, CBARP, CD5, CEP170B, CHRNB1, CHST11, CHST3, CLEC1B, COL23A1, CTSW, DAB2IP, EHHADH, EYA1, FOXP4, GLCCI1, IL2RB, LZTS1, MNS1, MPZL1, MRAS, MTERF2, NME4, OSBPL5, PCBP4, PTPN3, RNF227, SDR39U1, SEMA6D, SPACA6, SRC, UNG, UST

Column: DataSheet_1.docx-1-Unnamed_3
Caption: were incubated for 10 min with Fc Block™ (BD-Biosciences) and stained with antibodies ( **Supplementary Table S1**)  Click here for additional data file
Genes (38): AP1S3, BDH1, BFSP2, CD5L, CELSR1, CLU, CYSTM1, DHRS13, EPHX1, FBXO44, FOXM1, HDAC11, JCHAIN, KCNA2, KCTD14, L2HGDH, LCK, MCOLN2, MID1, MYL11, NBL1, NCR1, NPHP1, NPL, NR1I4, PPP3CC, RAB11FIP3, RAB37, RRAGB, SCRN2, SEPTIN4, SLC39A14, SSX2IP, STAB2, STKLD1, TM4SF5, TSPYL4, ZPBP
